Gene lists read by software from the paper's tables and supplementary files (Rummagene). Names were converted to human gene symbols, whatever the organism studied; row order is not kept.

Genes (16): CLDN3, ROCK1, CXCR4, PDK1, UQCRC1, HK2, FOXA1, ATP5F1D, HMOX1, SNAI2, MMP1, GAPDH, IL11, COX15, BACH1, CLDN4
Column: main.nxml--Gene
Caption: its target genes in cancer cells appear more diverse than those in normal cells (**Table 1**)  Direct BACH1 target genes in cancer cellsCOX15UQCRC1ATP5DPDK1MMP1CXCR4PEBP1 (RKIP)ROCK1BACH1IL11HK2GAPDHHMOX1Sato et al. (79)FOXA1CLDN3CLDN4RKP2SNAI2PMSA5aCDKN2Ab

Paper: PMC8387770
